Paper: PMC11349537
Source: Rummagene, which extracts columns of genes from supplementary tables. Genes are given as human symbols even where the study used another organism, and not in the table's order.

Column: Table1.docx-0-Primer; Table2.docx-0-Primer
Genes (6): CCL5, GAPDH, IL13, IL4, IL6, TSLP
